Paper: PMC7871107
Source: Rummagene, which extracts columns of genes from supplementary tables. Genes are given as human symbols even where the study used another organism, and not in the table's order.

Column: main.nxml--Name_of_gene
Caption: biomarkers or therapeutic targets for COVID-19 treatment in which ACE2 and CXCL10 were included (**Table 3**)  The List of curated genes directly associated with COVID-19 developmentCCL2TNFIL6IL10IL1BIL8AGTIL2CCL3CXCL10ACE2TMPRSS2IL2RACSF3
Genes (14): ACE2, AGT, CCL2, CCL3, CSF3, CXCL10, CXCL8, IL10, IL1B, IL2, IL2RA, IL6, TMPRSS2, TNF
